Source: Rummagene, which extracts columns of genes from supplementary tables. Genes are given as human symbols even where the study used another organism, and not in the table's order.

Genes (16): ARID1A, ATRX, BCOR, CDC42BPB, DAXX, DEPDC5, DST, KLF7, MEN1, PIK3CA, PRRC2A, PTEN, SETD2, TP53, TSC2, ZNF292
Column: 41598_2019_55156_MOESM1_ESM.docx-0-Gene
Caption: detected across 16/19 genes in the 56 tumor samples subjected to targeted sequencing (Table **S1**)  Supplementary information

Paper: PMC6901561
